Source: Rummagene, which extracts columns of genes from supplementary tables. Genes are given as human symbols even where the study used another organism, and not in the table's order.

Genes (19): ADRA2B, BMPER, CDK5RAP3, CHRM5, CLN3, EPO, HDAC4, HEXIM2, IFNB1, IL31RA, LIME1, LRP8, MST1R, NTF3, PPARGC1B, PPP1R16A, PPP1R35, SPDYA, SRCIN1
Column: IJPH-53-1935.nxml-Table_1-Hub_Genes

Paper: PMC11490333
